Paper: PMC10880217
Gene lists read by software from the paper's tables and supplementary files (Rummagene). Names were converted to human gene symbols, whatever the organism studied; row order is not kept.

Column: 40104_2023_982_MOESM1_ESM.docx-1-Gene_name
Genes (20): ACACA, CEPT1, ETNK1, ETNK2, FABP1, FASN, GDE1, GDPD5, KIF23, LPCAT2, LPCAT3, LPL, LYPLA2, ME1, MTTP, PCYT2, PEMT, PISD, PLA2G6, VLDLR
